Paper: PMC5946446 (part 1 of 2)
Source: Rummagene, which extracts columns of genes from supplementary tables. Genes are given as human symbols even where the study used another organism, and not in the table's order.

Column: 12864_2018_4738_MOESM2_ESM.xlsx-oocyte_specific-Unnamed_2
Caption: the expected distinction between the transcript profiles of oocytes and cumulus cells (P < **2**)  List of genes specifically expressed in oocytes and cumulus cells. Four spreadsheets containing genes specifically expressed in oocytes, inner CCs, outerCC and CCs, average FPKM, and Ensembl annotation. (XLSX 314 kb)
Genes (1591): LSMEM1, SERPINI1, TRPC5, GDA, EBF1, ELAVL4, FRMD6, EPHA7, HDAC9, USP49, PRKCD, TCL1A, PSMA8, SPTLC3, GNG4, PPFIA2, LHFPL4, LAMA2, TMEM171, TENM3, ZFAND4, PNLDC1, SNTA1, HDGFL1, NODAL, PRKCH, RGS7BP, GTF2A1L, GSDMC, ADAMTS12, PFN3, NRIP3, TTC39A, SPATA22, TMCC3, SH2D3C, SLA2, IFI30, SPINK5, RFTN2, SH2D2A, FAM184B, DNAH11, CYBRD1, PLAGL1, PLCG2, CCDC146, HOXB7, KCNH8, DLG4, SMAD9, CCDC39, SAXO2, ANGPTL8, OLFM1, CEMIP2, TMEM163, BCL3, AOAH, ETV1, CNKSR2, ATP6V1C2, PAX9, GPR156, SIX1, LIMCH1, UNK, SFRP1, CPN1, COCH, ANKRD34B, CDON, GPM6B, TMEM100, GLIPR1L1, LHX4, CHST6, CALHM6, TKTL1, HGD, ALLC, ODAD3, TRIM64, MED12L, ZAR1, ATOH7, ZSWIM3, CFAP91, TECTB, CCSER1, GRIP1, FGB, PPM1L, CD274, PDE6C, KLC3, CECR2, AREL1, ALDH1A1, CCL3, RSPO3, EDARADD, DYNC1I1, SMURF1, ALOX15B, BSX, INKA1, CILP, PCSK1, OCLN, GPAT2, RIPPLY2, RASSF3, OR4S1, ZNF599, GRAMD1B, SERPINC1, MID1, THBS4, MRTFA, FANCB, PTPN5, SH3BGRL2, IL18RAP, KCNK7, SOX30, ELN, NPSR1, MLIP, FBLL1, ADGRB3, PDE5A, RAB39B, CHRNA5, SCAMP5, FAM193A, CCDC85A, YBX2, RAP1GAP, RAB31, GPC5, JAML, SIM2, CYP3A4, CD44, PPARD, BMAL1, GIP, LMOD3, VWF, HAS2, PFKFB1, SAA4, HAL, EFS, TLE7, GJB2, CYP27B1, ELOVL2, CCNO, SLC12A5, NEDD4, DTHD1, WDFY3, ADGRV1, DTX1, ZC3H12C, TOPAZ1, PTH2, PSPN, DMRT3, PRICKLE1, MTUS1, SYCE3, TMEM278, GPR179, ASPHD2, IGF2BP2, TAF4B, GABRG1, CGA, DGAT2, MT4, CCDC87, PPP1R12C, DGKD, GPR84, PAX6, SEZ6, VSTM2A, ACBD7, CXCL9, FKBP1B, RASGRP2, MLN, ARL4D, SPATA31F3, CLDN11, TEX38, CYTH3, ACOXL, SYTL3, APOB, WDR87, NEB, HTR1F, LPAR3, SYT2, MEI1, PHACTR3, MEIS1, CCDC88C, NCKAP5, SLC25A35, CRH, TDRD10, USP44, LMO1, UBXN2B, GPR158, GNG2, PDZD9, RUBCNL, SYTL2, IL10, MST1R, KALRN, MAPT, EGFL8, RAPH1, MSX1, CIST1, FXYD5, FMO5, DYNLL1, CLVS2, PDE3A, DGKI, PABPC1L, SLC8A1, RERE, HOXA7, SERPINF1, MEIOC, CACNA1E, NCF1, FIGLA, FRMD4B, GK2, KCTD16, SUSD3, LRRIQ4, SRARP, CMYA5, KCNJ15, SLC16A10, HORMAD2, SMC1B, FRS3, UBASH3A, RAPGEF1, IL18, CHSY3, FCHSD1, CRHBP, SLC60A1, PLA1A, SYCP3, IGFBP2, MAK, CCDC60, COL6A6, GABRA5, HKDC1, ZNF862, SAMD15, FAT3, SLC7A11, CFAP52, ARAP2, CLEC4F, PLAUR, HMGCLL1, C8B, TMEM270, TPBGL, CCNB1IP1, PIWIL3, ALDH1B1, DPYSL3, ANKRD40, KMT2B, RSPO2, SYTL5, MEGF9, PBLD, CD52, CCDC38, FBLN5, ESYT3, SHOX2, EIF4E1B, CHGB, PPP4R4, MAB21L1, ECSCR, RARRES1, QRICH2, NEK7, CPNE9, NRG1, HOGA1, METRNL, SLC7A2, FCER1G, ADAMTS18, HOXD9, INPP4B, CLPS, PABIR2, CLIP4, FHIP1A, CRYBG1, ANGPT1, KPNA7, PCLO, SLC9A9, MGAT5, SLC66A3, MCF2, NRN1, EBF3, SLC23A1, GAREM1, MAGEB16, SORCS3, NR1I2, GALNTL6, CLCA4, NOTO, DPY19L2, CCIN, REM2, DOC2B, FBXL13, REDIC1, ALDH1A2, SIX3, KIF17, CYP3A5, DGKG, UBXN10, PLB1, BRINP2, TRIB1, SNRPE, TAFA1, RAPGEF5, THSD7B, CCR8, DLX4, PTPRQ, MECOM, SIPA1, TEK, KCNA3, RTP1, CADM3, TMEM52, OSBPL3, STAP2, LIX1, WTIP, LAMA3, TXLNB, MSMB, PRKCA, PRTG, ISL1, SPESP1, TRPM3, LANCL3, GMFG, TEKT1, ZNF407, PRSS53, ZBTB16, CCL17, SLC12A8, ZFYVE26, MAGI1, GARIN1A, GPR3, SCUBE2, NMRK2, SHD, BCL2L14, CFAP58, MS4A13, TLR5, RAB3D, IBSP, DMPK, CFAP210, SLFNL1, SMCO4, KIFC3, CALN1, TMT1A, STAG3, ZNF404, ADCY7, LGALS3, MPP3, ACTN2, ROPN1, RFXAP, JPH1, ATP6V0A4, COX6B2, SLURP1, CBLN4, STEAP3, OVOL3, MYF5, SV2C, FHAD1, LRRC52, PDE3B, LHFPL3, ABLIM3, WDR72, CCL1, AZU1, DISP3, C19orf38, GABRB2, NKX2-2, FOXI1, HHEX, CGAS, GCNT1, CLDN10, BRPF3, NEFH, GUCA2A, TSPAN33, TAC1, CFAP53, HOXD3, MTMR1, AARD, PRPS1L1, ATG2B, DNAH17, BSPRY, WEE2, RAB39A, TTC21A, AXIN2, RGS22, KLHL25, PDLIM5, C11orf16, PSTPIP2, SLC16A12, SGPP2, MYLK3, ATP10B, C11orf52, IRAG2, INA, FKBP6, SLC24A1, CPA4, ARHGEF37, SDR16C5, ABCA12, ELOVL4, ARMC2, UGT8, OTX2, NIN, GABRG2, ANO6, JAG1, AGRP, SCEL, SLC36A1, STX11, EYA2, CD109, IL1R2, AQP11, PAX3, GRAP2, SLC5A1, EPHA4, TLCD2, FAM168A, AGXT2, KDR, GRM7, TEKT3, PLPP2, TXNDC16, ERLN, DIRAS2, FLT1, SFRP2, CRYAB, REL, VSX1, RBMS3, IL18R1, MID2, PATL2, WNT3, ORAI1, MAGEB4, MAN1C1, AKR1C4, IFNL3, FSIP1, FOXN1, HSPB3, ERICH5, KRT5, SERPINE3, ATL1, TP53I3, ZNF467, RAB7B, ZPBP, RALGPS1, GDF9, TBX19, CXCL13, COL1A2, APOD, TNNC1, ZAP70, RAB3B, TEX29, ADAMTSL1, IRAG1, LDHC, NR1H4, GNMT, MTNR1A, TTC12, MAJIN, TMEM150C, NOL4, CACNB2, RLIM, HRG, USH2A, CSH2, CAND2, MT3, CD3E, PPEF2, DUSP5, PNKP, ENO4, ARHGEF16, NHS, KRT34, TERB1, SUN3, SPNS2, TMIGD2, QPCT, PALM3, FAM81A, TRPV6, ABCG8, PTPN6, SLC17A1, SLIT3, TIAM1, NOD1, CPE, NEK5, LMO3, MYO1H, ARFGEF3, PER1, NAALADL1, TMCC2, EPB41L4B, PRKCZ, SPATC1L, FMR1NB, EPOR, GRB10, PTPRB, HOXA9, HIGD1C, SLC19A2, UCP3, CACNA2D1, GPLD1, SPATA2L, VGLL4, PKIB, STAT5B, HSD11B2, P4HA3, PRKCQ, RTN1, ANKRD35, LRG1, ZNF774, FA2H, DMRTC2, DENND11, CORO2A, GPR12, BICDL2, GGT6, LCA5, GAST, NCAM2, DLL3, TENT5B, ANKS4B, ADCY2, KRTCAP3, C5, NR1D1, TRIM3, CORIN, ZYG11A, CCBE1, FMO1, STMN2, RASGEF1A, MCMDC2, HOXA1, DCLK2, PPTC7, EXPH5, PKLR, MYBPC2, MSX2, EHBP1L1, FGF20, TMEM125, PTPRO, SLC29A4, NETO1, RGS16, CIBAR2, CD302, PAQR5, VEPH1, SPINK2, UPP2, BCL2L15, S100Z, SH3GL2, ELF5, NETO2, S100A12, RAB3C, INPP4A, EAF2, GAD1, PTHLH, OVCH2, SLC28A3, PDE1B, RBP7, KIAA1217, IFIT2, RNF125, RASD2, TMEM116, IGSF21, LNX1, SLC47A1, ETV5, BICC1, NXPH1, ADGRG7, SLC35G2, NKX3-1, NCALD, H1-8, MKNK2, PXYLP1, STK40, MYO3B, TCF4, PIWIL2, CHST4, CDH23, PRKG1, TDRP, LMX1A, FN1, MYH15, DEUP1, MPC1L, LYSMD2, SEMA3D, TMEM74, UPK1A, OTOGL, ABCA1, CFAP221, PLPPR2, FGF19, HIPK4, GAP43, NAV3, SLC25A53, RGS20, FBXO43, NCF2, CCDC136, AZIN2, SPAG6, NLRP5, HORMAD1, HTR5A, CCNYL1, SCN8A, SLC12A1, CDH7, DDX4, RUNDC3B, CPEB3, ABI3BP, TCN1, EPS8, SMAGP, EPHA1, DKK1, BCL2L11, ZGLP1, ENHO, CCDC149, BCL7A, IGFBPL1, GRTP1, CTNNA3, MRGPRX2, PNOC, CAPG, KLHL35, PPARGC1A, FOXR1, SUFU, HEMGN, LCP2, INKA2, SLC1A2, BDNF, CDS1, CSF1R, TF, MYH2, SH2B3, LHB, NFIB, RASGRP1, APH1B, AGR2, MZB1, TMEM119, TP63, CDKL1, BMP4, MOGAT1, TNNI3K, ANO5, STK10, SLC9B2, HS3ST2, SPAG17, PIWIL1, SPP1, ZNF804B, AMOT, FMNL3, ZCCHC14, ELK3, NFATC2, C18orf63, SLC7A9, ADAMTS17, SYNE4, ABCC2, ESRRG, PID1, ELAPOR2, SCML4, SNAI1, EFNB2, ASZ1, NRG2, ZNF438, TCF20, HOXD4, CTBS, CHL1, C12orf60, GPRC5D, SPMIP4, PCDHB1, C14orf39, HRH1, CAPN14, ZCCHC12, PLEKHM1, NSG2, SPINK7, VEGFD, SLC25A21, RNF122, KHDC3L, MOS, BTBD16, TIMD4, LMCD1, ENPP2, NCKIPSD, LHX9, FRRS1L, PRUNE2, PIP5K1B, SLC4A4, GCA, PCYT1B, OLFML1, CPA5, IMPA2, MICAL1, TMED8, TRIM36, CACNG3, ATP9A, KLHL4, PAK3, LYPD5, CFAP100, STOX1, RAB11FIP4, ALOX12, ARHGEF4, SLC19A3, BCL6B, KDF1, PRRG2, MYOM1, DRC7, DRD5, NR6A1, MADCAM1, ADORA2B, HVCN1, PRRG4, DDX43, DENND6A, CACNA1D, SFN, ABCA4, CFTR, PLG, EXOC3L1, CNBD2, KIF5A, MYB, CIB3, NEK11, SOSTDC1, TEX14, FLNC, NR2C2, CDH15, SPAG4, SLC38A11, TRAT1, OLFM4, LYN, SATB2, KCNN4, SLC6A5, TMED6, SNAP29, ATCAY, FGD2, BARX2, PDZRN3, C10orf90, USP42, DYNLT4, PCSK5, DOCK2, MAP3K15, SEMA4A, SCG3, IGF2BP3, TPH2, RIBC2, PDLIM2, GLRA1, ZNF541, SPRED2, PHF7, RNF17, SLC35F4, MYL11, KNG1, DUSP16, CCDC125, SMOC1, ELAVL2, GPR137B, CDKN2B, KRT19, EPHA10, LRRC31, RDH12, LRRC15, MORC1, AS3MT, RBM44, BMP6, AQP3, NOBOX, MACC1, SPATA20, CDC20B, BAALC, CD3G, MAP4K1, PADI6, PHF24, CTCFL, CELF2, WDR17, LAMP3, FRMD5, NEDD4L, CCDC160, MYH7B, IQGAP3, OGDHL, TGM7, TBC1D30, BEND7, ELF3, MEFV, GRB7, DOCK10, RXFP2, FAM107B, ATP12A, KCNRG, KCNH5, GFI1, PDE1C, GAS7, SOX2, BDH1, ATP13A5, SKOR1, BTBD18, CATSPERB, MYCL, CDH18, RHPN2, PREX1, DOP1B, SSTR2, OTC, CD27, SLC26A4, ARHGEF33, PDE6A, EXD1, SERPINA6, PRSS16, CMKLR2, OIT3, KCNE1, CRYBG2, PURG, GJB4, SIM1, ABCG5, FAM110B, FREM1, ADHFE1, TMEM92, PRKX, BRINP3, DBX2, GPRC5C, LY6K, RIPK4, LEAP2, DUSP29, CES4A, DRAXIN, FGFBP1, NLRP1, BACH1, INSC, PRSS27, ADH4, ADAD1, EFEMP1, UBASH3B, SPDYA, SLC24A2, GRK3, NLRP9, CD24, NEFL, ATP11A, CATSPER2, PPIL6, DLX6, TMEM86B, MILR1, GPR160, SNRK, SULT4A1, FAM124A, GDAP1, CDKL5, EPCAM, DGKB, SLC27A6, CERS4, PPP2R2B, NFE2, ATP2C2, TMEM169, TAFA2, GPR37, GALC, NR2E3, ARHGEF3, LRAT, SIGIRR, TDRD9, FGFR2, GJB5, TLN2, FADS3, RTKN, ART3, STMND1, ZNF710, SNCAIP, LENEP, OVCH1, HTR1E, PDE4A, FGR, NMNAT3, H2BC3, SLC36A4, RAB40B, TMEFF2, TFAP2B, PMCH, PCDH19, ADA, GCC1, CPT1C, PGM5, AVIL, CCN6, BTK, MYPN, DPF1, MGAT5B, ABCD2, ZC2HC1B, KRT4, PLAG1, ST8SIA3, RNF169, TGFB2, CDKL2, ACSL5, TNIP3, DNMT3B, CCK, DNAI1, MBNL3, LATS2, SDS, MSH4, TBPL2, WDR93, MICAL2, ALDH8A1, LUZP2, MCOLN2, LRRC71, RAPGEF4, RGL1, TREH, TTR, BICDL1, HHATL, C4orf33, ATP8B4, VAV3, COL2A1, LRRC8C, CARNMT1, STRIP2, NR0B1, UNC5C, EAF1, IFIT3, AKAP6, CA2, GPR52, PLAC1, PIK3CD, HECTD2, FILIP1L, SMAD6, NECAB2, RND2, CFAP57, PFN4, TLR7, SALL4, SAMD3, HEATR4, ELOVL7, EYA1, DOCK4, C6orf15, STAP1, ACTL7B, SYT10, ARID5A, SULT1C4, GPRC5A, RGS8, NR3C2, BRDT, AP3M2, FGF16, CCNP, PHLDB2, HOXA4, SYN3, GRAMD2A, KAZN, KIF5C, FAM241A, NSG1, PDCL2, PLEKHG4, SKAP1, GNAO1, RFX6, CNDP1, TMEM196, MYL4, MLKL, RAB9B, PPM1E, RELN, POU5F1, GDPD5, RPGRIP1, SCLY, KCNMA1, ENTHD1, ADAM19, CGNL1, MSI1, GOLGA3, FGD6, NTS, DEPTOR, APBB1IP, MRAP2, PAMR1, LYST, KCNMB1, SLCO4C1, ASAP1, DBF4B, CYP26A1, LETM2, SPACA4, ENOX1, AGMAT, GPR21, TPCN1, HES7, EFNB1, XKRX, HMGA1, FAM124B, ASTL, GPER1, TRHDE, MPZL2, RBPMS2, TVP23A, GSE1, CLDN18, LRRC34, CD19, SLC44A4, MGAT4A, PTGS1, OSMR, NDRG4, MYO16, PPM1H, EXOC1L, FRY, WASF3, RAB23, MPIG6B, SLC28A1, POU2F3, GRHL3, SLC44A5, NEXN, TRPC6, SORCS1, LCP1, PARVG, PLD6, UNC5D, EPB42, RHEBL1, KCNN3, TOX3, CERS3, ATP2B4, UNC80, CCDC172, PABPN1L, MYH8, MAPK10, SYCP2L, CA6, DDR2, RHOD, CAPN13, ALX1, TEAD3, ARPP21, MYRFL, RAB37, SHROOM3, LPCAT2, SVEP1, RBMX, PYGO1, CD200, SYT16, PDE9A, HHLA2, SLC46A2, CCDC73, CRTC1, LRRTM2, RAI2, GPRIN3, SLC39A12, ARID3B, PHYHIPL, RADX, NPL, PLXNC1, GCNT3, PRR11, SLCO1C1, BNIPL, MCTP2, IRF6, STXBP6, AMOTL1, SLC8A2, BOLL, DAB2, PPP1R17, SHMT1, CYP2R1, ZNF391, KCNA5, TMTC2, ARHGEF5, SNCA, SLC7A10, P2RX1, CACNB4, BHMT, LMO7, TRAF3IP2, DAPL1, SHE, ABCB11, MIP, TESC, LBH, NID2, SYT14, SHISA2, NRSN1, NPTX2, TIAM2, ADRA1D, C1QL3, SYCP1, ADAP1, PLCXD3, APBA1, ACRV1, BCAT1, OTUB2, FGF5, FHDC1, KIF9, PLCH1, GPHA2, SLC6A20, GATA2, PLEKHG7, KCNA10, BIN2, TRIM9, CHRNA1, SGSM3, TMEM266, GBX2, GATA3, PAQR7, TNFSF18, DKK2, MAMDC2, TCF15, ANKS1B, TBX15, CFAP45, RASEF, FYB2, PELI2, ARHGAP24, GSDMB, BARHL2, ILDR2, IL21, GFRA4, PRDM1, GML, UBE2U, CD164L2, SEMA3E, LEF1, SNTB1, IL2RA, FSCB, CSTA, LRFN5, SLC6A4, NIBAN3, DAZL, LRRTM3, C19orf67, STK31, GFPT2, NLRP14, SSH2, TPRG1, DMRTA1, CERKL, CAMKV, KLF5, TACSTD2, FAM81B, CUX2, HECW1, TRIM50, NLRP8, EMX1, TRIM49, PROCR, CPS1, TEX11, LLGL2, ESRP1, TBX18, SPRR3, ADAM12, SLC38A8, LRP2, NPY, REPS2, PLA2G12B, FSCN3, DMWD, ISL2, MAPK7, FAM117A, HPGD, HNF1B, HOXA3, APOBEC2, UNC13C, ARHGEF26, SLC51B, KLHL41, SYCP2, GPR137C, ZIC2, FAM161B, PRG4, KLHL32, GABRA3, SLC6A11, CPNE2, STXBP5L, LYPD6B, SDSL, FAM199X, EPS8L1, TGFBR2, NEK6, SKOR2, GRM1, SOX13, VSIG1, ILDR1, IHO1, STAB2, STK26, KCNH1, ODF4, CALCR, CRYBB2, WIF1, GLS2, PLXDC1, SLC7A3, RRM2B, HHIP, AP1M2, TTC23L, MACROD2, PSTPIP1, GIPC2, FBXO48, TENM1, PDZK1, DMRT2, C16orf46, CFAP276, MBOAT1, SERPINB5, TEX12, CNGA3, EPB41L3, ECT2L, ROS1, ATP5MK, MYO5B, ABCA13, CCDC42, TTC24, CARMIL2, SNX22, DDC, PRKG2, CCDC40, PTPRG, TNFRSF4, CD40, ARHGAP26, VAT1L, CPB2, ABTB2, BTBD17, KIAA2012, TAGLN3, GOLGA7B, RSPO1, APOA2, ATP8B1, KLB, CNNM2, CLDN1, LIN28A, CASR, A1BG, C17orf67, DNAJC6, PCP4L1, RND1, MEGF10, MAPK1, SLC51A, CNTD1, CDKN2A, SLC25A31, TLR2, DNM3, RGS14, GALNT14, GGT5, DBX1, TFAP2D, DOK4, ADCYAP1, SLC17A3, CFAP43, GLYATL3, CADPS, TTC9B, CRYM, GABRA4, HSH2D, TRPM6, ICA1L, RBM38, CDKN1C, SYCE1, TDRD1, CORO6, CA3, CEACAM19, ANKS1A, GXYLT2, SELENBP1, IL17RB, MOV10L1, ARHGAP25, POU4F3, TRPC7, EFR3B, SPDYC, PRAG1, DGKH, LHX8, CLEC4G, GPA33, KCNJ3, SEC16B, MUC15, COLEC12, ZDHHC19, MYO5C, RADIL, MAEL, NAPSA, OVOL1, RHBDL2, LY6G6C, TRPM8, BMP15, TUBA3E, PLPP4, ELOVL3, KLF7, CTTNBP2, KRT7, MAP3K7CL, ITGA9, RARB, CCDC7, RAB25, RBFOX1, EEIG2, SLC35D1, SNX30, SPOCK1, TMEM245, NAV2, IL1R1, B3GNT4, SLC45A4

Column: 12864_2018_4738_MOESM2_ESM.xlsx-outer_CC_specific-Unnamed_2
Genes (1197): PPP6R2, TAPT1, TMEM79, RECQL5, PRR5, TNFAIP2, ANKRD50, MBD3, CALHM2, RSPH1, MTMR11, SERPINA5, MAP10, MAB21L2, CES2, STPG1, PXDC1, LARS2, AHSG, MTMR8, CHRD, SSPN, DDX11, KBTBD6, TULP2, CLSTN3, PGBD1, NPHP3, TBC1D13, B4GALNT1, CTDSP1, CCNF, DUSP15, ASB15, KDM3B, AMOTL2, IGIP, FHL3, WDR90, CARTPT, POFUT3, TAB1, GIT1, SGK1, SLC9A6, BICD1, EARS2, ST8SIA5, AEN, SH3BGR, SLX4, CYBA, S1PR1, ACSF3, TAMALIN, CHPF2, BACE1, TMCO2, CYSRT1, TMC6, ATXN1L, TMEM175, FAM131A, XYLT1, PDCD1, ZBTB39, MDH1B, ZC3HAV1, AARS2, H6PD, SDR39U1, ZNF688, FAH, SMO, PCNX3, RTL5, HS3ST1, ITGA3, GSTA3, ZNF212, COLGALT2, CXCL16, CPNE8, TNPO2, AK8, CLEC11A, HSPB6, KMT2A, NPY1R, LRRC61, PARP10, SYNPO, EGR2, DENND6B, KANK2, FOXP4, NEXMIF, SLC35E2B, LRRN3, ZNF891, TMEM129, CDC42EP1, METTL17, FXYD1, PDE7B, DUS2, CAPN1, SPEF1, FANCE, TOR1AIP2, ABHD13, MBLAC2, OSGIN1, ZNF202, RAB3A, GPRC5B, CRIP3, TIMP3, FRK, ALDH4A1, TJP3, TTBK2, STK17B, ZNF827, DGCR2, CACHD1, CTSK, ZNF768, MAPK8IP1, ANXA1, ASB12, GSK3A, PML, NRTN, LARGE2, XYLT2, DCUN1D2, GAS2L1, KIF21A, NTM, AP2A1, A4GALT, MSANTD2, FMO4, SERTAD4, FBXL8, PTPRF, ARHGEF40, INTS6L, RASSF1, PLOD3, SLC25A37, GPC1, ZC3H7A, CXCL3, TMCO4, CTBP1, FAS, TNIP2, ADSS1, TFR2, NFKBID, PDK4, TCF21, GULP1, ZNF142, PARP14, STAT6, SFI1, SETD4, PKDCC, ESR1, HCN1, SPECC1L, GLYCTK, MAP3K3, PARD6G, SLC10A5, PRKCB, ZNF205, SH2B1, MAT1A, URB1, FADS2, TBC1D10B, ARHGEF10L, PKD2L1, MOCOS, LCOR, AEBP1, LRRC2, AMIGO3, LDLRAD3, ZFP57, CLEC3B, ESRRA, OR2G2, CD99, C1orf216, PEG10, CHCHD10, FAIM2, AOX1, UBQLN4, LRRC24, GTF3C4, WIPI1, NLRX1, RETSAT, PLCD3, RHOQ, TMEM102, RCOR3, KCNE5, MAML3, SRF, ADAM9, RTL8A, ZNF10, FBLN1, ZNF445, GRAMD2B, TAF15, SPIN4, AMY2B, C2CD2, CAPN5, ZNF333, CATSPERD, SMTN, LRRC73, RAB33A, TTLL7, RAB29, ZNF331, HIPK1, RBM11, ARSK, DCHS1, NDST1, STAG2, SLC25A25, DNASE1L2, THNSL2, ENTPD1, COL18A1, TSC22D3, AGBL3, GPR183, RIN2, EMC1, TAOK2, SLC52A3, MT1E, IL33, EFEMP2, ACSS1, ZNF484, CHAC2, ARHGEF2, ST6GALNAC6, GBGT1, TNFRSF1B, ADCY6, TSHZ1, MTMR4, ASS1, ANTXR1, RAPGEF2, PM20D2, AASS, TMEM200A, HFE, PHYKPL, MIB2, PACRG, PCED1B, BHMT2, SEMA4D, SLC22A3, ADAMTS19, GPR75, ERBB3, PLEKHG6, XPC, SAMD11, CCDC184, C2CD2L, CSAD, RALGAPA2, CHMP4C, GYG2, KIRREL1, RNF149, ALS2CL, ITPKC, PPP1R3B, TTPAL, RUBCN, ASXL1, TPCN2, CDC42BPB, SPAG8, LZTS1, CAVIN4, TLN1, MEP1B, MOSMO, GNA12, CBX4, UBALD2, ORAI2, ANG, UCP2, STRN4, MOXD1, ACAP1, HSD17B14, CGRRF1, INCA1, PABPC5, CNOT12, SLC34A2, ALG1, PLAC8, ADRB2, CLN6, DOHH, SEMA6A, SPATA7, GABRB1, SCG2, GAB2, MAP3K1, SERPINB1, EVC2, OAF, YARS2, WFS1, SHROOM1, CCDC158, DCAF10, CELSR2, LAMA1, ABCA2, LTB, GPD1, APBB1, LRRN2, DUSP18, RUSF1, COL16A1, APP, SLC35E1, CASP4, RNF44, WDR27, SEPTIN5, CYP19A1, COG3, P2RY6, PAQR8, SMOX, RSAD1, TSSK3, GALM, SOD3, PCSK7, TSC22D4, WNT11, B3GNT8, TNFRSF1A, SNTN, PPIP5K1, FZD10, ZNF132, DENND2A, ADAMTSL4, TRIL, SLC41A1, TP53I13, PFAS, FBN2, TLNRD1, GSTA5, MINDY4, KANSL1L, PRRG3, PCDH20, LRRC14, RANGAP1, CNTNAP5, COLEC11, DDO, SLC29A2, ZC3H6, FKRP, TRANK1, PRRC2A, GMEB2, KHSRP, TMEM229B, RCC2, PLEKHH2, USHBP1, RNASE4, GFRA1, TACR1, ARHGEF1, PCBP4, IMPDH1, IL17RC, TTC38, CDAN1, ZSCAN20, WDR62, NCR3, F2, MITF, FRMD8, DAPK1, CUL9, QSOX1, ADAM23, FOXRED2, FURIN, FBP1, DNAJC22, SYDE1, EBF4, DRC11, RNASET2, TLR6, PALMD, FZD9, SLC10A1, SCHIP1, NUP210, CITED4, SLC30A2, MAN2C1, DNAJB2, ARHGEF7, CAPS, PAK4, VNN1, LAT, SV2A, GRAMD4, H2BC21, NR1D2, PBX2, RBM47, NDN, MAOB, MC4R, FLT3LG, METTL25B, MSI2, TMEM176A, ADAMTS6, CLASRP, TRIM62, PHYHIP, HNRNPA0, ALPK1, ITGB8, CCDC142, CAVIN2, SRC, RBBP9, RGS19, DNAAF3, MAP3K11, TSPAN17, DHRS13, ZSCAN2, GLYAT, EME2, KCNA4, POLR3E, PI4KA, TSHZ2, SYNE3, CLASP1, MBOAT7, MACROH2A2, PTGFRN, HS6ST1, CSPG4, MIGA2, ZNFX1, UBALD1, TEAD2, SEMA4B, TACR2, ELMO3, BICD2, TRIM25, EPM2A, GTPBP8, WIPF3, AP5B1, SPATS2L, PCDH8, PIK3AP1, ZNF793, IGSF3, SEC16A, BTBD7, TYK2, PANK4, OR6F1, FUT4, CRY2, KDM8, SNAPC4, RNF208, DMAC1, RAVER2, EMP3, PARS2, NNAT, LY6G5B, TBC1D22A, KREMEN1, METTL25, AMDHD2, ENPP6, CSRNP3, SASH1, C8G, ABCC5, GNE, MORN1, STAB1, DBNDD2, TRIM41, SMYD4, MAP3K8, PTK7, PGPEP1, CDH11, PLEKHA4, KLHL26, ABCD1, APBB3, NCDN, SAP25, TNK1, ZBTB24, KIF18B, G6PD, ARHGAP31, PLN, MED16, GLB1, SLC27A4, LGALSL, RHBDD3, PODNL1, RDH13, RNF144A, SRD5A1, ACSM1, ADAM15, FBXW9, CHD7, MICU3, ARHGAP6, AKAP5, TNNT1, SLC66A1, GARRE1, YPEL1, C3orf49, TMEM144, SYCE1L, PBXIP1, PYY, FICD, KCTD15, GALNT18, CASP7, VAMP1, TPRA1, CANT1, TBC1D12, ANGPTL4, RBKS, TEP1, PIGQ, TSPAN9, MFSD12, PRKAG3, ST3GAL5, PNPO, TSNARE1, CGREF1, QRFPR, ZNF672, NR2F6, TRIM45, FAM193B, SERPINB8, ADPRH, CLIC3, IGF2R, GORASP1, MED12, OTULIN, GAL3ST4, ZKSCAN7, BAK1, CHTF18, PNPLA7, STUM, DPYD, KDM4B, NPR3, RASSF4, TRAPPC12, ZNF580, DLL4, MANSC4, POGLUT1, CCDC183, TNFRSF12A, R3HCC1L, UBA7, ABCA3, TRAPPC14, EID2, BMI1, OR4K5, FYCO1, CLPTM1, LUZP1, AKAP4, SPOPL, BLTP2, TSPAN15, SLC45A2, TBC1D17, ZNF584, SHPK, TULP3, IGSF8, MAFF, CPSF7, RAB38, QPRT, SLC16A5, ADORA1, SULT1A1, KCTD18, ADAMTS1, FUCA2, MADD, ITGB3, RND3, IL4I1, OPLAH, TEKT2, SERPING1, ARSG, ABCC8, IFT172, HPCA, CLSTN1, SGPP1, PRELP, MMP14, MCCC2, SPARCL1, IQCE, PLSCR4, IDUA, IGFBP6, CLDN7, NEURL4, FLVCR1, CREG2, ZNF740, KPNA4, PCOLCE2, FES, SLC19A1, HSPG2, CNNM3, LDLR, SYT5, SCRN2, HYDIN, EPHA2, RTL9, EHD2, IL11RA, ACHE, MT1A, POP1, FSHB, EPO, FUT6, RING1, DPP9, MAP3K2, IFIT1, PLEKHO2, WWC2, AP1G2, TMEM8B, AR, LDB1, MLLT1, L3HYPDH, COL1A1, DEF8, PLEKHH1, ITSN1, KCTD11, DYDC2, CALB2, LRFN3, CARD6, KAT14, SMUG1, OSBPL7, PHEX, SOCS1, GRHL1, ZNF821, GGACT, CBX6, B3GALT4, NHLRC3, COTL1, KCNH2, GAA, CDCP1, KCNAB1, REXO4, GUCY2C, SPIN2B, NEK9, PLEKHA5, ABHD1, B3GALT6, CSRNP1, MLYCD, SLC46A3, SBNO2, CA11, MZF1, AP5Z1, E2F7, TCEAL9, NOM1, SFXN5, ZNF581, PIP4P2, MAP2K7, NRBP2, LRP1, ZNF175, SLC41A3, SPRYD3, MTG2, DRC4, USP24, TMEM94, PTRH1, SNRNP70, GPR180, SELENON, FNDC4, TUBA8, CCDC178, AIF1L, NYNRIN, PSKH1, PACSIN3, ACOX3, PPM1M, MST1, ELMO1, TPBG, TRPM7, TTPA, RBSN, CADM4, NEK8, TTC8, POPDC3, KLF3, RAMP1, TUT1, TRAPPC6A, GRK6, MSL1, RRP7A, BIN1, INHBB, SLX4IP, RNF157, SLC2A10, ZNF704, PRSS12, TACO1, PEX26, DESI2, SPACA6, PLEKHF1, ADAMTS9, LENG9, AGBL5, FKBPL, RHBDL1, DNAI4, EPN1, SOX4, ASMTL, PDGFRL, TTC23, CLUH, B4GALT2, PPP2R5A, CMPK2, CPLANE2, SLC37A1, CPVL, EPB41L1, PPP1R14A, CDC14A, PYGB, PIDD1, NDRG2, ZNF41, MPPE1, COQ8B, ARHGEF6, RPRM, LZTR1, UNC119B, CAMTA2, RNPEPL1, OSBPL5, IKBKE, ODAD2, RGMB, TCIM, SLC26A11, SRPX2, SLITRK2, GPR171, SLC16A7, KLHL17, ARHGEF25, GABRA2, LZTS3, SPATA16, OR11H7, OLFML2B, DALRD3, TNRC6C, GUCY1A1, JRKL, FBXO11, RRAS, METTL4, POLE, KCND2, ODAD4, NLGN1, ADAM28, TUBGCP6, ZBTB20, CD276, RABL6, RGS7, DHRS7, GREM1, ZNF554, PIK3R2, HK2, CTNND2, KIF13A, SLC33A1, OR5P3, AMIGO2, SEMA4G, DIDO1, TGFBI, LONRF3, DHX34, CHRNB4, PDPR, TXNRD2, ZXDC, YOD1, VWA1, OPALIN, FAM20C, SLC39A13, ZNF789, RECK, ARHGAP32, PCDH17, TLE2, P3H2, CCDC17, ATP4B, LIMS2, REN, SLC25A46, NFKBIL1, CREB3L4, STAT5A, KDM2A, NUMA1, BCAM, SVOP, MDN1, AGAP3, PDP2, RHOV, HIPK2, ST6GALNAC5, CXCL12, IL18BP, ETV2, NCEH1, ZMAT1, TMEM140, BAP1, TYRO3, WWTR1, FATE1, RGS4, SHBG, RAB20, GGA1, NOL9, ULK1, ST3GAL1, GALNT16, SREBF1, SLC26A2, WBP1L, TAGLN, USP31, CCNJL, KLC2, PRRC2B, PWWP3B, TRAF1, MTHFD2L, MAGEL2, KCNIP4, IFIH1, MSS51, MIEF2, PDGFRA, SEL1L3, SH3RF2, GTF2IRD1, BRD1, ABCC1, LFNG, ZNF687, AKT2, CLDN3, GLCCI1, AKAP13, DOLPP1, GABRE, SULT2A1, CISH, CRYBA4, FHIP2B, MXRA8, FUT1, NALCN, SLC39A11, SPAG1, FGF11, INPP5E, TET1, TIPE3, ZBTB8A, ANGPT4, GRAMD1C, ABTB3, LCK, E4F1, FAM234B, MOG, HEPH, ZNF629, ZDHHC7, GLRB, CACTIN, GZF1, NAT1, IBA57, PLIN4, BCDIN3D, PDGFC, NEU3, SLC28A2, JOSD2, PGBD2, IL4R, HID1, PLCB3, TMEM187, VWA5A, ACP2, MAP2, DAZAP1, NFATC2IP, FBXW8, MROH1, SEMA7A, IFNGR2, PACS1, BCAR1, ANKRD9, EZH1, ZMYND12, CLCN2, PPM1J, TSPAN4, FZD1, PCDHGA2, KCNJ11, METTL27, ANGEL1, CCDC9, NTN4, DBNDD1, SLC2A12, PGGHG, CAVIN3, ZMYM4, NTRK1, FANCA, CA10, EML6, TMEM132A, TTL, POLD4, TNS1, NHSL1, EML2, THPO, STOX2, NRP1, ATG9A, SYK, PPP1R42, IFNAR2, CHST15, EP400, SLC5A8, KCNC4, PAQR3, EPN2, SZT2, DDX51, PDLIM4, LRP5, RGCC, RETREG1, AGFG2, SPHK2, RASSF9, GALNS, ABCC10, RCAN1, TNFRSF6B, NDRG1, ADAMTS7, TCAP, CTSH, EGR3, RBM19, VPS13D, PLEKHD1, LCAT, NFAT5, USF3, PLD2, SLC5A2, CRACR2B, FIBIN, ZFP36L2, SLC13A3, KRT10, IRS1, DNAI2, CORO7, STARD5, FAM120C, INSR, CMTM5, SREBF2, WDR7, THBS3, EML3, ZNF48, ACAD10, SHISA4, ADGRL4, RTP4, FIZ1, KRT1, PIF1, DVL3, COLEC10, ARNT, PLXNA2, ATXN7L3, ZSCAN25, CLCN3, SAXO5, MYH11, FBXO17, ASB16, ARMCX6, ZNF365, USP18, SLC25A34, KCTD8, MAP6D1, MIDN, GSTCD, PARP3, POFUT4, FAM20B, PRKAG2, LZTS2, CTIF, NAIF1, KIF1C, NEK10, NUDT18, NPAS2, SFTPA1, RNF215, LRRC3, CFAP119, ZNF668, D2HGDH, SLC27A3, ERBB2, ERAS, PKD2, KIFC2, FRAT2, ASB13, UFSP1, PPP2R5B, LTC4S, TXNRD3, CDH6, CYB5D2, ZBTB3, DNAJC12, F8, ZSCAN23, CAD, DPF3, SPEF2, L2HGDH, DPH1, ZNF605, IDS, NHLRC1, ZC3H12A, S1PR5, B3GALT2, RPS6KB2, SCAI, TNS3, POLH, HPDL, FAR2, TNKS2, PHLDA1, RAB11FIP3, ACP4, RARA, LEMD2, FECH, ARHGAP20, MTMR10
